Paper: PMC13803081
Gene lists read by software from the paper's tables and supplementary files (Rummagene). Names were converted to human gene symbols, whatever the organism studied; row order is not kept.

Column: v1.xml-Table_4-Gene_s
Genes (16): CDH1 COL10A1 DSG2 EHF FOXP3 FZD7 GPX3 HOXA10 HTRA1 IL17A MET PLA2G2A PTGIS PTPN22 SERPINE1 VEGFA
